Gene lists read by software from the paper's tables and supplementary files (Rummagene). Names were converted to human gene symbols, whatever the organism studied; row order is not kept.

Genes (20): APOE MS4A6E CLPTM1 BCAM APOC1 MS4A4E CR1 CLASRP SLC24A4 BCL3 CLU PICALM BIN1 SORL1 CBLC PTK2B TOMM40 NECTIN2 RELB ABCA7
Column: media-1.xlsx-STab2_Shared_features-Unnamed_8

Genes (40): MS4A4E NECTIN2 CCDC25 SLC24A4 ZNF112 ABCA7 BLOC1S3 TNFRSF21 CLU ELP3 TOMM40 POLR2E BIN1 MMUT APOC2 ARHGAP45 APOE CLASRP USP6NL MS4A2 ADGRF4 CNN2 APOC4 MARK4 CD2AP MS4A3 RELB MS4A4A CENPQ BCAM PPP1R37 NUGGC PNOC CBLC BCL3 ESCO2 APOC1 MS4A6A CLPTM1 TRAPPC6A
Column: media-1.xlsx-STab3_Shared_genes-Unnamed_1

Genes (41): APOC1 TOMM40 CD2AP POLR2E USP6NL CBLC MARK4 SLC24A4 PNOC CNN2 ESCO2 CLU TNFRSF21 NECTIN2 MS4A4A RELB MS4A3 PPP1R37 APOC4 MS4A6A APOE MS4A4E CLPTM1 BLOC1S3 BIN1 APOC2 ADGRF4 CLASRP ABCA7 ARHGAP45 NUGGC ELP3 BCL3 MS4A2 BCAM MMUT ZNF112 CENPQ CCDC25 TRAPPC6A EXOC3L2
Column: media-1.xlsx-STab3_Shared_genes-Unnamed_2

Genes (40): BCL3 MS4A4A CREBZF TRAPPC6A POLR2E CLASRP DYRK3 GEMIN7 MS4A6E CCDC89 CLPTM1 APOC4 CEACAM19 RELB BLOC1S3 ZNF112 APOE EED CR1 APOC1 MS4A6A ARHGAP45 PFKFB2 BCAM APOC2 BIN1 IGSF23 PVR MS4A4E NECTIN2 YOD1 CEACAM16 CBLC SORL1 CR1L MARK4 PICALM TOMM40 ABCA7 MS4A2
Column: media-1.xlsx-STab4_AD_specific_genes-Unnamed_1

Genes (41): APOC4 APOE DYRK3 IGSF23 PICALM GEMIN7 APOC2 MS4A6A PFKFB2 BCAM BLOC1S3 YOD1 CCDC89 TRAPPC6A CLASRP CLPTM1 EXOC3L2 CBLC POLR2E BCL3 CREBZF MS4A2 EED MS4A4E ZNF112 ABCA7 CR1L TOMM40 MARK4 ARHGAP45 SORL1 CEACAM19 APOC1 RELB CR1 MS4A6E CEACAM16 NECTIN2 PVR BIN1 MS4A4A
Column: media-1.xlsx-STab4_AD_specific_genes-Unnamed_2

Genes (8): CCDC89 ABCA7 CNN2 EED CREBZF PICALM ARHGAP45 PTK2B
Column: media-1.xlsx-STab5_LOE_specific_genes-Unnamed_2

Paper: PMC10871371
